Paper: PMC10998992
Gene lists read by software from the paper's tables and supplementary files (Rummagene). Names were converted to human gene symbols, whatever the organism studied; row order is not kept.

Column: tp-13-03-484.nxml-Table_1-Gene
Genes (8): VPS53 HSD17B4 ATP13A2 TBR1 TRIP12 ASXL3 PDE10A PLA2G6
